Source: Rummagene, which extracts columns of genes from supplementary tables. Genes are given as human symbols even where the study used another organism, and not in the table's order.

Genes (227): ABCD4, ABCF3, ABI3, ACP1, ADAMDEC1, AFF2, AFF4, AHRR, ANOS1, APOL2, APOL6, ARL4C, ARMC8, ARX, ASCL3, ASTN2, ATF2, ATIC, ATP10A, ATP5MC3, AVPI1, BLTP3A, BNC1, BRPF3, C2CD2L, C8orf33, CAD, CAMKMT, CCDC39, CCSAP, CDHR5, CDX4, CEP55, CHRNA3, CLDN9, CLIP2, CLSTN2, CMPK1, CMTM6, COL9A1, CRTAM, CRYBB1, CSF1R, CTTNBP2NL, DBF4B, DCTN2, DCUN1D1, DDX1, DDX20, DGKK, DIMT1, DNMT3B, DOK2, DRC2, DRC8, DTX3, DUS4L, DUSP9, EDA, EEF2KMT, EGFL6, EIF3F, ELAVL4, EML4, ENKUR, EPHA4, EPHX3, ERICH6, ESX1, EXOSC2, EXPH5, EXTL1, F11, FAM89A, FBN2, FBXO47, FGF10, FGF4, FHIT, FMN1, FN1, GABRA2, GABRB3, GABRG1, GALNT8, GDAP1, GDAP1L1, GIMAP2, GLO1, GPR158, GPR25, GPR50, GPRC5B, GRIA3, GRIK2, GSX2, GUCA1C, H2BC5, HARS1, HARS2, HHEX, HMX2, HOXC9, HS1BP3, HTR2C, IGFBP7, IL10RA, IL13, IL5RA, INSIG1, INSRR, IRAK4, IRF9, KIAA1958, LGI3, LNPK, LRFN4, LTF, LTO1, LYSMD4, LZTS1, MCPH1, METTL3, MMRN1, MTMR4, MXRA5, MYOM2, NALF2, NAT2, NLGN3, NLGN4X, NPM2, NSUN2, NT5C1A, NT5DC1, NTMT1, NUCB2, NUDT10, NUP210, NUP43, OTUD7A, PCDH19, PCDH20, PDZD4, PDZK1IP1, PEAR1, PLA2G3, PLCL2, PPM1L, PPP4R3A, PRDM11, PRDM16, PRDM8, PROP1, PRPS1L1, PSAP, PTCHD1, PTMA, PTPN4, PTPRG, RAB11FIP1, RAB11FIP2, RAET1G, RELT, RHOBTB3, RIMS2, RPL34, RSAD1, RTL4, SEMA3C, SEMA4F, SFRP5, SIAE, SLC22A1, SLC35G2, SLC4A3, SLC7A3, SLC9A2, SLITRK4, SMC5, SNX19, SOCS7, SPA17, SPAG17, SPTSSB, ST18, ST6GALNAC6, STK11IP, STRIP1, TACR2, TCEA1, TLE1, TMEM131L, TMEM132B, TMEM139, TMEM165, TMEM33, TNC, TNIK, TOP2B, TP73, TPCN1, TRHR, TRIM2, TRMT10B, TRPC5, TSGA13, TSPAN14, TUB, TULP4, TXNRD2, UBAC1, UBE2E3, UBE2U, UNC93A, VAT1, VPREB1, WDR26, XPO6, ZAP70, ZC3HAV1, ZFTRAF1, ZIC3, ZNF326, ZNF598, ZNF638, ZNF683
Column: pone.0031414.s012.xlsx-SuppTable7-Gene_Symbol
Caption: display distinct chromatin state pattern in ES cells compared with the other cell lines (**Table S7**)  List of genes whose chromatin states are significantly different between pluripotent cells and other normal cell types. (XLSX)  Click here for additional data file

Paper: PMC3282719 (part 3 of 3)
